Paper: PMC1609108
Gene lists read by software from the paper's tables and supplementary files (Rummagene). Names were converted to human gene symbols, whatever the organism studied; row order is not kept.

Column: 1742-2094-3-27.nxml--Unnamed_0
Genes (5): CHI3L1 CHI3L2 MRC1 NOS2 RETNLB
